Paper: PMC7191195
Source: Rummagene, which extracts columns of genes from supplementary tables. Genes are given as human symbols even where the study used another organism, and not in the table's order.

Column: MOL2-14-1001-s004.xlsx-Sheet1-Gene
Caption: For the identification of 86 hot‐spot mutations in 13 genes (Table **S1**)  Table S1. Detailed summary of the UltraSEEK™ Melanoma Panel The panel (Agena Bioscience) covers 86 hot‐spot mutations in 13 genes including nucleotide change, amino acid change and COSMIC ID  Click here for additional data file
Genes (19): RAC1, BRAF, MAP2K1, MAP2K2, MAP2K6, MAP2K3, CTNNB1, CDKN2A, YAE1, MAP2K4, KIT, RPS27, CNOT9, DPH3, MAP2K5, NRAS, SDHD, MAP2K7, IDH1
